Paper: PMC4086286
Source: Rummagene, which extracts columns of genes from supplementary tables. Genes are given as human symbols even where the study used another organism, and not in the table's order.

Column: 1749-8546-9-18-S1.xls-Frankincense_139_genes-Unnamed_2
Caption: A total of **1**  Additional file 1: Table S1Genes that are regulated by frankincense and sandalwood essential oils in J82 cells  Click here for file
Genes (123): ABCC3 ABL2 AHR ARRDC3 ATF3 BEX3 BHLHE40 BIRC3 CARF CCNL1 CDK5RAP3 CDKN1A CEBPD CLCN6 CLK1 CMIP COL4A2 COL7A1 COPG2 CSRNP1 CSTF3 CXCL2 CXCL8 DDIT3 DDIT4 DDX11 DNAJA4 DNAJB1 DNAJB4 DUSP1 DUSP10 DUSP2 DUSP5 DYNC1H1 EEA1 EGR1 EPHB4 FBXO9 FOS FOSB GFOD1 GOLGA8B H2AC17 H2AC18 H2AC20 H2AC6 H2BC5 H3C4 H4C14 H4C5 H4C8 HES1 HSPA1B ID1 IER5 IL1A IL6 IL6ST INSIG1 IRAK2 JUN JUNB KIRREL1 KLF10 KLF2 KLF4 KLF6 KRT17 LAMA5 LRIG2 MANEA MARCHF6 MXD1 MYC NBPF20 NDST1 NEDD9 NFAT5 NFKBIZ NUAK2 NUDT2 OASL PDE4D PDK4 PHC3 PHLDA1 PILRB PIM1 PLA2G4B PLEC POLE PRKDC RAB18 RAX2 RGS2 RND3 RRBP1 SAT1 SEMA5A SGK1 SLC12A3 SLC2A3 SPTBN1 TAF1D TAP2 TENT5C TIPE1 TMEM106B TMEM201 TNFAIP3 TNFSF4 TONSL TPM1 TRIB1 TSC22D1 TUBGCP6 UCN2 UHMK1 ZC3H12A ZFAND2A ZFP36 ZFP91 ZNF654

Column: 1749-8546-9-18-S1.xls-Sandalwood_206_genes-Unnamed_2
Caption: A total of **1**  Additional file 1: Table S1Genes that are regulated by frankincense and sandalwood essential oils in J82 cells  Click here for file
Genes (175): AGAP6 ANGPTL4 ANKMY1 ANXA2R ARHGAP18 ARRDC3 ATF3 ATXN7L2 BHLHE40 CASP6 CDKN1A CEBPB CFAP74 CITED4 CLDN1 CLK1 CMKLR2 CNN2 COTL1 CSRNP1 CSTF1 CXCL2 CXCL8 DCLRE1C DDIT3 DDIT4 DDX3X DENR DLC1 DMC1 DUSP1 DUSP10 DUSP5 DUSP6 EGR1 EID2B EMP1 ENC1 ENO3 ERRFI1 FAM107B FCAR FGFR1 FILIP1L FOSB GADD45A GADD45B GALNT3 GNAI1 GOLGA8A GPRC5B GRIPAP1 H2AC17 H2AC18 H2AC20 H2AC6 H4C8 HACD4 HES1 HMOX1 ID1 ID2 ID3 IER2 IER3 IER5L IL1A IL6 IL6ST ING5 IQCC IRAK2 IRF1 ITPRIP JMJD1C JUN JUNB KLF10 KLF2 KLF4 KLF5 KLF6 KRT34 LEP LPXN MAP3K8 MCL1 MYADM MYC NDUFAF7 NEDD9 NFIL3 NLRP8 NPSR1 OASL PCDHB9 PHAX PHLDA1 PIM1 PMAIP1 PMP22 PPP1R15A PRDM8 PTGER4 PTGR2 PTHLH PTPRR RAD50 RCAN1 RGMB RGS2 RHEBL1 RND3 RPSA RRAD SAT1 SCYL3 SEPSECS SGK1 SIX4 SKP2 SLC30A1 SLC50A1 SMAD7 SNAPC1 SNX15 SPRY4 STC2 TAOK1 TDP1 TDP2 TDRD1 TLK1 TNFAIP3 TRIB1 TRIM13 TSC22D1 TUBD1 UBA2 UEVLD ZBTB35 ZBTB43 ZC3H12A ZFP36 ZMAT3 ZNF16 ZNF165 ZNF17 ZNF175 ZNF18 ZNF2 ZNF20 ZNF200 ZNF223 ZNF234 ZNF250 ZNF256 ZNF311 ZNF322 ZNF324 ZNF34 ZNF408 ZNF416 ZNF419 ZNF433 ZNF442 ZNF483 ZNF557 ZNF564 ZNF577 ZNF585A ZNF627 ZNF7 ZNF823 ZRANB1
